Paper: PMC12256383
Source: Rummagene, which extracts columns of genes from supplementary tables. Genes are given as human symbols even where the study used another organism, and not in the table's order.

Column: PATH-266-405-s001.docx-4-Mutation
Genes (14): ALK ATM BRAF CDKN2A CTNNB1 DDR2 KRAS MET NRAS PIK3CA RB1 RET STK11 TP53
